Gene lists read by software from the paper's tables and supplementary files (Rummagene). Names were converted to human gene symbols, whatever the organism studied; row order is not kept.

Genes (23): AKT1 EIF3A EIF4A1 EIF4A2 EIF4B EIF4E EIF4EBP1 EIF4G1 EIF4G2 EIF4G3 FKBP1A MKNK1 MTOR PDK2 PDPK1 PIK3CA PIK3R1 PPP2CA PTEN RPS6 RPS6KB1 TSC1 TSC2
Column: main.nxml--Gene_symbol
Caption: set were ranked according to the correlation between their expression and functional category (Supplementary **Table 3**)  The components of mTOR pathwayEIF4G2PPP2CATSC1PIK3R1MKNK1PDPK1EIF4EBP1AKT1EIF4G3FRAP1EIF4G1PDK2TSC2EIF4BEIF4EFKBP1AEIF4A1EIF3S10PTENRPS6PIK3CARPS6KB1EIF4A2

Paper: PMC6612921
